Paper: PMC4558117
Source: Rummagene, which extracts columns of genes from supplementary tables. Genes are given as human symbols even where the study used another organism, and not in the table's order.

Column: oncotarget-06-14814.nxml--Gene
Caption: sets in the Molecular Signature Database (MSigDB) to uncover processes or pathways shared between KMS-**1**  Gene expression changes associated with acquisition of carfilzomib resistance (KMS-11/Cfz and KMS-34/Cfz) and KLF4 overexpression (KMS-11/KLF4) in MM cellsCCND1CYP1A1GLIPR1HGFHOXB7ID1IFIT3IGF1MAPTNQO1NQO2P4HA2PSMB5SLAMF7TLR4
Genes (15): SLAMF7, HGF, PSMB5, CCND1, GLIPR1, IFIT3, P4HA2, MAPT, NQO2, NQO1, HOXB7, ID1, CYP1A1, TLR4, IGF1
